Source: Rummagene, which extracts columns of genes from supplementary tables. Genes are given as human symbols even where the study used another organism, and not in the table's order.

Genes (6): CTLA4, FCGR2B, FOXO3, FUT2, HLA-C, SH2B3
Column: eov021.nxml--Locus_or_phenotype

Paper: PMC4600345
